Paper: PMC9523405
Source: Rummagene, which extracts columns of genes from supplementary tables. Genes are given as human symbols even where the study used another organism, and not in the table's order.

Column: Table_2.csv--necroptosis_gene
Caption: lncRNAs. Finally, we selected 2,508 lncRNAs associated with necroptosis (∣R2∣ >0.5 and P< 0.001, **Table S2**)  The necroptosis-related lncRNAs were screened by a co-expression network  Click here for additional data file
Genes (85): ALOX15, BAX, BCL2, BIRC2, CAMK2A, CAMK2G, CAPN1, CAPN2, CASP1, CFLAR, CHMP1A, CHMP2A, CHMP4A, CHMP4B, CYBB, CYLD, EIF2AK2, FAS, FASLG, FTH1, FTL, GLUD1, GLUD2, HMGB1, HSP90AA1, HSP90AB1, IFNA1, IFNA10, IFNA14, IFNA16, IFNA17, IFNA4, IFNAR1, IFNAR2, IFNG, IFNGR1, IL1A, IL1B, IRF9, JAK2, JAK3, JMJD7-PLA2G4B, MAPK10, MAPK8, MAPK9, MLKL, NLRP3, PLA2G4A, PLA2G4B, PLA2G4C, PLA2G4E, PLA2G4F, PPIA, PPID, PYCARD, PYGB, PYGL, PYGM, RBCK1, RNF31, SHARPIN, SLC25A5, SLC25A6, SPATA2L, SQSTM1, STAT1, STAT2, STAT4, STAT5A, TICAM2, TLR3, TLR4, TNFAIP3, TNFRSF10A, TNFRSF10B, TNFRSF1A, TNFSF10, TRAF2, TRAF5, TRPM7, VDAC2, VPS4A, VPS4B, XIAP, ZBP1

Column: Table_1.csv--x
Caption: genes related to necroptosis. In the NRGs, 133 genes were expressed in TCGA-CESC ( **Table S1**)  The gene list expressed in CESC related to necroptosis  Click here for additional data file
Genes (133): AIFM1, ALOX15, BAX, BCL2, BID, BIRC2, BIRC3, CAMK2A, CAMK2B, CAMK2D, CAMK2G, CAPN1, CAPN2, CASP1, CASP8, CFLAR, CHMP1A, CHMP1B, CHMP2A, CHMP2B, CHMP3, CHMP4A, CHMP4B, CHMP4C, CHMP5, CHMP6, CHMP7, CYBB, CYLD, DNM1L, EIF2AK2, FADD, FAF1, FAS, FASLG, FTH1, FTL, GLUD1, GLUD2, GLUL, HMGB1, HSP90AA1, HSP90AB1, IFNA1, IFNA10, IFNA13, IFNA14, IFNA16, IFNA17, IFNA2, IFNA21, IFNA4, IFNA5, IFNA6, IFNA7, IFNA8, IFNAR1, IFNAR2, IFNB1, IFNG, IFNGR1, IFNGR2, IL1A, IL1B, IL33, IRF9, JAK1, JAK2, JAK3, JMJD7-PLA2G4B, MAPK10, MAPK8, MAPK9, MLKL, NLRP3, PARP1, PGAM5, PLA2G4A, PLA2G4B, PLA2G4C, PLA2G4D, PLA2G4E, PLA2G4F, PPIA, PPID, PYCARD, PYGB, PYGL, PYGM, RBCK1, RIPK1, RIPK3, RNF103-CHMP3, RNF31, SHARPIN, SLC25A31, SLC25A4, SLC25A5, SLC25A6, SMPD1, SPATA2, SPATA2L, SQSTM1, STAT1, STAT2, STAT3, STAT4, STAT5A, STAT5B, STAT6, TICAM1, TICAM2, TLR3, TLR4, TNF, TNFAIP3, TNFRSF10A, TNFRSF10B, TNFRSF1A, TNFSF10, TRADD, TRAF2, TRAF5, TRPM7, TYK2, USP21, VDAC1, VDAC2, VDAC3, VPS4A, VPS4B, XIAP, ZBP1
